Source: Rummagene, which extracts columns of genes from supplementary tables. Genes are given as human symbols even where the study used another organism, and not in the table's order.

Genes (6): CASP3 TP53 FADD CASP9 FAS CASP8
Column: 12936_2023_Article_4729.nxml--Genes
Caption: INDELs present in intronic regions; (iv) they must have minor allele frequency (MAF) ≥ **1**  Characterization of the INDEL variants included in the panelFASFADDCASP8CASP9CASP3BCL-2TP53

Genes (7): BCL2 CASP8 CASP3 CASP9 FAS FADD TP53
Column: 12936_2023_Article_4729.nxml--Genotype
Caption: INDELs present in intronic regions; (iv) they must have minor allele frequency (MAF) ≥ **1**  Characterization of the INDEL variants included in the panelFASFADDCASP8CASP9CASP3BCL-2TP53

Paper: PMC10552311
